Paper: PMC9667637
Gene lists read by software from the paper's tables and supplementary files (Rummagene). Names were converted to human gene symbols, whatever the organism studied; row order is not kept.

Column: 40164_2022_Article_345.nxml--Target_molecules
Caption: Another way to inhibit NETs is by blocking CXCR1 and CXCR**2**  Potential targets for anti-NETs in cancerNETs componentsDNANEMPOPAD4ChemokinesCXCR1CXCR2IL-8IL-17Transmembrane DNA receptorCCDC25CytokinesTLR4TLR9TGF-β
Genes (9): PADI4, IL17A, ELANE, MPO, TLR9, CXCR1, CXCR2, TLR4, CCDC25
